Paper: PMC11939044
Source: Rummagene, which extracts columns of genes from supplementary tables. Genes are given as human symbols even where the study used another organism, and not in the table's order.

Column: sciadv.adr0568.nxml-Table_1-Abbreviation
Genes (9): PDP1, GPT, PC, MDH2, A4GALT, TPI1, FH, GAPDH, CS
